Paper: PMC13798920
Gene lists read by software from the paper's tables and supplementary files (Rummagene). Names were converted to human gene symbols, whatever the organism studied; row order is not kept.

Column: v1.xml-Table_2-Item
Genes (8): KRT10 KRT3 KRT7 KRT9 KRT5 KRT1 KRT4 KRT14
